Paper: PMC11660692
Source: Rummagene, which extracts columns of genes from supplementary tables. Genes are given as human symbols even where the study used another organism, and not in the table's order.

Column: 12953_2024_238_MOESM1_ESM.xlsx-Sheet1-Unnamed_1
Genes (947): AACS, AADAT, AANAT, ABAT, ACAA1, ACAA2, ACACA, ACACB, ACADL, ACADM, ACADS, ACADSB, ACADVL, ACAT1, ACAT2, ACER1, ACER2, ACER3, ACHE, ACMSD, ACO1, ACO2, ACOT12, ACOX1, ACOX3, ACP1, ACP2, ACP3, ACP4, ACP5, ACP6, ACSL1, ACSL3, ACSL4, ACSL5, ACSL6, ACSM1, ACSM2A, ACSM3, ACSM4, ACSM5, ACSS1, ACSS2, ACSS3, ACY1, ACY3, ACYP1, ACYP2, ADA, ADCY1, ADCY10, ADCY2, ADCY3, ADCY4, ADCY5, ADCY6, ADCY7, ADCY8, ADCY9, ADH1A, ADH1B, ADH1C, ADH4, ADH5, ADH6, ADH7, ADI1, ADK, ADO, ADPRM, ADSL, ADSS1, ADSS2, AFMID, AGK, AGL, AGMAT, AGPAT1, AGPAT2, AGPAT3, AGPAT4, AGPS, AGXT, AGXT2, AHCY, AHCYL1, AHCYL2, AK1, AK2, AK3, AK4, AK5, AK7, AKR1A1, AKR1B1, AKR1B10, AKR1C1, AKR1C2, AKR1C3, AKR1C4, ALAD, ALAS1, ALAS2, ALDH18A1, ALDH1A1, ALDH1A2, ALDH1A3, ALDH1B1, ALDH2, ALDH3A1, ALDH3A2, ALDH3B1, ALDH3B2, ALDH4A1, ALDH5A1, ALDH6A1, ALDH7A1, ALDH9A1, ALDOA, ALDOB, ALDOC, ALLC, ALOX12, ALOX12B, ALOX15, ALOX15B, ALOX5, AMD1, AMDHD1, AMDHD2, AMPD1, AMPD2, AMPD3, AMT, AMY1A, AMY1B, AMY1C, AMY2A, AMY2B, ANPEP, AOC1, AOC2, AOC3, AOX1, APIP, APRT, ARG1, ARG2, ARSA, ASAH1, ASAH2, ASL, ASMT, ASNS, ASPA, ASS1, ATIC, AWAT2, AZIN2, B4GALT1, B4GALT2, B4GALT6, BAAT, BCO1, BDH1, BDH2, BHMT, BLVRA, BLVRB, BPNT1, BST1, BUD23, CA1, CA12, CA13, CA14, CA2, CA3, CA4, CA5A, CA5B, CA6, CA7, CA8, CA9, CAD, CANT1, CAT, CBR1, CBR3, CBS, CD38, CDA, CDIPT, CDO1, CDS1, CDS2, CEL, CERK, CES1, CES2, CES5A, CHAT, CHDH, CHIA, CHIT1, CHKA, CHKB, CHPT1, CHST11, CHST12, CHST13, CKB, CKM, CKMT1A, CKMT1B, CKMT2, CMAS, CMPK1, CMPK2, CNDP1, COMT, COX10, COX15, CP, CPOX, CPS1, CPT1A, CPT1B, CPT1C, CPT2, CRLS1, CS, CSAD, CTH, CTPS1, CTPS2, CYB5R1, CYB5R3, CYP1A1, CYP1A2, CYP1B1, CYP26A1, CYP26B1, CYP26C1, CYP2A13, CYP2A6, CYP2A7, CYP2B6, CYP2C18, CYP2C19, CYP2C8, CYP2C9, CYP2D6, CYP2E1, CYP2F1, CYP2J2, CYP2S1, CYP2U1, CYP3A4, CYP3A43, CYP3A5, CYP3A7, CYP4A11, CYP4A22, CYP4F2, CYP4F3, DAO, DBH, DCK, DCT, DCTD, DDC, DDO, DEGS1, DEGS2, DGAT1, DGAT2, DGKA, DGKB, DGKD, DGKE, DGKG, DGKH, DGKI, DGKQ, DGKZ, DGUOK, DHDH, DHODH, DHRS3, DHRS4, DHRS4L2, DHRS9, DLAT, DLD, DMGDH, DNMT1, DNMT3A, DNMT3B, DNMT3L, DPYD, DPYS, DTYMK, DUT, EARS2, ECHS1, ECI1, ECI2, EHHADH, ENOPH1, ENPP1, ENPP2, ENPP3, ENPP6, ENPP7, ENTPD1, ENTPD2, ENTPD3, ENTPD4, ENTPD5, ENTPD6, ENTPD8, EPHX1, EPHX2, EPRS1, ETNK1, ETNK2, FADS2, FAH, FBP1, FBP2, FCSK, FECH, FHIT, FLAD1, FMO1, FMO2, FMO3, FMO4, FMO5, FPGT, FTCD, FTH1, FTMT, G6PC1, G6PC2, G6PD, GAA, GAD1, GAD2, GAL3ST1, GALC, GALE, GALK1, GALK2, GALT, GAMT, GANC, GART, GATM, GBA1, GBA3, GBE1, GCAT, GCDH, GCK, GCLC, GCLM, GDA, GFPT1, GFPT2, GFUS, GGCT, GGT1, GGT5, GGT6, GGT7, GK, GK2, GLA, GLB1, GLDC, GLO1, GLS, GLS2, GLUD1, GLUD2, GLUL, GLYCTK, GMDS, GMPPA, GMPPB, GMPR, GMPR2, GMPS, GNE, GNMT, GNPAT, GNPDA1, GNPDA2, GNPNAT1, GOT1, GOT2, GPAM, GPAT2, GPAT3, GPAT4, GPD1, GPD1L, GPD2, GPI, GPT, GPT2, GPX1, GPX2, GPX3, GPX4, GPX5, GPX6, GPX7, GRHPR, GSR, GSS, GSTA1, GSTA2, GSTA3, GSTA4, GSTA5, GSTK1, GSTM1, GSTM2, GSTM3, GSTM4, GSTM5, GSTO1, GSTO2, GSTP1, GSTT1, GSTT2, GSTZ1, GUCY1A1, GUCY1A2, GUCY1B1, GUCY2C, GUCY2D, GUCY2F, GUK1, GUSB, GYS1, GYS2, HAAO, HADH, HADHA, HADHB, HAGH, HAGHL, HAL, HAO1, HAO2, HCCS, HDC, HEMK1, HEXA, HEXB, HGD, HIBCH, HK1, HK2, HK3, HMBS, HMGCL, HMGCS1, HMGCS2, HMOX1, HMOX2, HNMT, HPD, HPGDS, HPRT1, HYI, IDH1, IDH2, IDO1, IDO2, IL4I1, IMPA1, IMPA2, IMPDH1, IMPDH2, INMT, INPP1, INPP4A, INPP4B, INPP5A, INPP5B, INPP5E, INPP5J, INPP5K, INPPL1, IPMK, IPPK, ISYNA1, ITPA, ITPK1, ITPKA, ITPKB, JMJD7-PLA2G4B, KDSR, KHK, KMO, KYNU, L2HGDH, LALBA, LAP3, LCAT, LCLAT1, LCMT1, LCMT2, LCT, LDHA, LDHAL6A, LDHAL6B, LDHB, LDHC, LDHD, LIPC, LIPF, LIPG, LPCAT1, LPCAT2, LPCAT3, LPCAT4, LPGAT1, LPL, LRAT, LTA4H, LTC4S, LYPLA1, LYPLA2, MAOA, MAOB, MARS1, MARS2, MAT1A, MAT2A, MAT2B, MBOAT1, MBOAT2, MBOAT7, MCEE, MDH1, MDH2, ME1, ME2, ME3, METTL2B, METTL6, MGAM, MGLL, MGST1, MGST2, MGST3, MIF, MINPP1, MIOX, MLYCD, MMAB, MMUT, MPI, MPST, MTAP, MTHFD1, MTHFD1L, MTHFD2, MTHFD2L, MTMR1, MTMR2, MTMR6, MTMR7, MTR, NAA80, NADK, NADSYN1, NAGK, NAGS, NAMPT, NANP, NANS, NAT1, NAT2, NEU1, NEU2, NEU3, NEU4, NIT2, NME1, NME1-NME2, NME2, NME3, NME4, NME5, NME6, NME7, NMNAT1, NMNAT2, NMNAT3, NMRK1, NNMT, NNT, NOS1, NOS2, NOS3, NPL, NPR1, NPR2, NT5C, NT5C1A, NT5C1B, NT5C2, NT5C3A, NT5E, NT5M, NUDT12, NUDT2, NUDT5, NUDT9, OAT, OCRL, ODC1, OGDH, OGDHL, OPLAH, OTC, OXCT1, OXCT2, P4HA1, P4HA2, P4HA3, PAFAH1B1, PAFAH1B2, PAFAH1B3, PAFAH2, PAH, PAICS, PAPSS1, PAPSS2, PC, PCCA, PCCB, PCK1, PCK2, PCYT1A, PCYT1B, PCYT2, PDE10A, PDE11A, PDE1A, PDE1B, PDE1C, PDE2A, PDE3A, PDE3B, PDE4A, PDE4B, PDE4C, PDE4D, PDE5A, PDE6A, PDE6B, PDE6C, PDE6D, PDE6G, PDE6H, PDE7A, PDE7B, PDE8A, PDE8B, PDE9A, PDHA1, PDHA2, PDHB, PEMT, PFAS, PFKFB1, PFKFB2, PFKFB3, PFKFB4, PFKL, PFKM, PFKP, PGD, PGM1, PGM2, PGM2L1, PGM3, PGP, PGS1, PHGDH, PHOSPHO1, PHPT1, PI4KA, PI4KB, PIK3C2A, PIK3C2B, PIK3C2G, PIK3C3, PIK3CA, PIK3CB, PIK3CD, PIK3CG, PIKFYVE, PIP4K2A, PIP4K2B, PIP4K2C, PIP5K1A, PIP5K1B, PIP5K1C, PIPOX, PISD, PKLR, PKM, PLA2G10, PLA2G12A, PLA2G12B, PLA2G15, PLA2G1B, PLA2G2A, PLA2G2C, PLA2G2D, PLA2G2E, PLA2G2F, PLA2G3, PLA2G4A, PLA2G4B, PLA2G4E, PLA2G5, PLA2G6, PLA2G7, PLCB1, PLCB2, PLCB3, PLCB4, PLCD1, PLCD3, PLCD4, PLCE1, PLCG1, PLCG2, PLCZ1, PLD1, PLD2, PLPP1, PLPP2, PLPP3, PMM1, PMM2, PNLIP, PNLIPRP1, PNLIPRP2, PNMT, PNP, PNPLA3, PNPLA4, PNPT1, POLA1, POLA2, POLD1, POLD2, POLD3, POLD4, POLE, POLE2, POLE3, POLE4, POLR1A, POLR1B, POLR1C, POLR1D, POLR1E, POLR1H, POLR2A, POLR2B, POLR2C, POLR2D, POLR2E, POLR2F, POLR2G, POLR2H, POLR2I, POLR2J, POLR2J2, POLR2J3, POLR2K, POLR2L, POLR3A, POLR3B, POLR3C, POLR3D, POLR3F, POLR3G, POLR3GL, POLR3H, POLR3K, PPAT, PPOX, PRDX6, PRIM1, PRIM2, PRODH, PRODH2, PRPS1, PRPS1L1, PRPS2, PRUNE1, PSAT1, PSPH, PTDSS1, PTDSS2, PTEN, PTGDS, PTGES, PTGES2, PTGIS, PTGS1, PTGS2, PYCR1, PYCR2, PYCR3, PYGB, PYGL, PYGM, QPRT, RDH10, RDH11, RDH12, RDH16, RDH5, RDH8, RENBP, RETSAT, RFK, RPE65, RRM1, RRM2, RRM2B, SARDH, SAT1, SAT2, SCLY, SDS, SEPHS1, SEPHS2, SGMS1, SGMS2, SGPL1, SGPP1, SGPP2, SHMT1, SHMT2, SI, SMPD1, SMPD2, SMPD3, SMPD4, SMS, SORD, SPHK1, SPHK2, SPTLC1, SPTLC2, SRM, SRR, SUCLA2, SUCLG1, SUCLG2, SULT1A1, SULT1A2, SULT1A3, SULT1A4, SULT1E1, SULT2B1, SUOX, SYNJ1, SYNJ2, TAFAZZIN, TAT, TBXAS1, TDO2, TH, TK1, TK2, TKFC, TPH1, TPH2, TPI1, TPMT, TPO, TRDMT1, TREH, TRMT11, TXNDC12, TXNRD1, TXNRD2, TYMP, TYMS, TYR, TYRP1, UAP1, UCK1, UCK2, UCKL1, UGCG, UGDH, UGP2, UGT1A1, UGT1A10, UGT1A3, UGT1A4, UGT1A5, UGT1A6, UGT1A7, UGT1A8, UGT1A9, UGT2A1, UGT2A3, UGT2B10, UGT2B11, UGT2B15, UGT2B17, UGT2B28, UGT2B4, UGT2B7, UGT8, UMPS, UPB1, UPP1, UPP2, UPRT, URAD, UROC1, UROD, UROS, UXS1, WARS1, WARS2, XDH
